Gene lists read by software from the paper's tables and supplementary files (Rummagene). Names were converted to human gene symbols, whatever the organism studied; row order is not kept.

Genes (99): ANLN CDC25C DEPDC1 CENPW CDC20 ESPL1 SGO1 RAD51 CENPO SLC7A5 UBE2C CCNB2 CENPA CDK1 HASPIN FANCA ASPM ATAD5 KIF14 E2F7 HJURP CDCA5 AURKA STIL EXO1 TPX2 ORC6 POLQ CDCA3 TTK KIF4B GTSE1 RAD51AP1 KIFC1 STMN1 CDCA8 TROAP TCF19 AURKB E2F1 MCM4 E2F8 NEK2 UBE2S KIF2C RACGAP1 DLGAP5 CEP55 MCM10 MTBP PTTG1 UBE2T SPC25 FEN1 PLK1 CHEK1 TICRR CDC45 CLSPN CENPE MELK SKA1 GMNN PTTG2 PRC1 CCNA2 MYBL2 MCM7 MTFR2 DIAPH3 CENPI AGO2 CDT1 GINS1 ATAD2 GMPS CKS1B RFC4 BLM FOXM1 BUB1 PIMREG RAD54L MCM2 KIF20A NCAPH SACK1D CDC25A DSCC1 KIF4A BIRC5 NUF2 RBL1 CENPN TPI1 NDC80 DONSON TRIP13 DEPDC1B
Column: NIHMS973253-supplement-3.xlsx-Sheet1-gene; NIHMS973253-supplement-4.xlsx-Sheet1-BrFA100
Caption: overexpressed in the low-FA group. We refer to the Breast FA100 gene set (BrFA100; **Table S2**)

Genes (67): NUP205 NXT1 LSM4 KIF4A PCNA DKC1 AURKA CDCA8 CTPS1 MCM7 HDGF ASF1B ZWINT OIP5 MSH6 CCNB1 UNG RNASEH2A MTCH2 RRM1 MCM2 SRSF2 ATAD2 NCAPH EZH2 TGIF2 MELK CDC6 RAD21 CEP250 CCNB2 ECT2 CKS2 NDUFAB1 ESPL1 AURKB DHCR7 RAD51AP1 CDC45 MTBP GPI TACC1 UBE2C CMAS RRM2 ELAVL1 TTK MCM10 PBK CDC20 TOP2A TPX2 FEN1 KIF20A MAD2L1 NEK2 H2AZ1 FOXM1 H2AX RFC4 CEP55 CDCA3 CCT5 PTTG1 TRIP13 ACTL6A PRC1
Column: NIHMS973253-supplement-4.xlsx-Sheet1-CIN70
Caption: in the CIN70 list generated by independent methodology in multiple tumor types (Figure 3A; **Table S3**)

Genes (89): CDC6 PCLAF PRC1 USP2 RUMY1 BUB1 EME1 TYMS SGO1 MELK CHST1 FABP5 HMMR CENPF SPAG5 E2F7 KIF20A MIS18BP1 DTL AURKB GPSM2 DNA2 CCNE2 CENPK NDC1 RAD51AP1 PARPBP UBE2C NUSAP1 SERPINF1 DIAPH3 SHCBP1 ASPM ESPL1 CDCA5 EXO1 JCHAIN GPM6A KIF18B FRMD4B NUF2 H2AC7 CLSPN CKAP2L CCNB2 SLPI ADA UHRF1 CDC25C CHEK1 LRR1 CACNA1H PTGR1 ANLN MCM10 RELN RGS10 CEP55 TPX2 CDKN3 CDCA3 EAF2 RGCC KIF2C AURKA GAS2L3 MKI67 S1PR2 FADS1 TTK CCNB1 FOXM1 ESCO2 RAPH1 BCAT1 CCNA2 KIF11 STIL SCN11A CENPE CDCA2 KIF4A NCAPG2 RRM2 BIRC5 ORC1 SPC24 E2F8 PBK
Column: NIHMS973253-supplement-4.xlsx-Sheet1-Cohen_Prolif
Caption: in the CIN70 list generated by independent methodology in multiple tumor types (Figure 3A; **Table S3**)

Genes (358): SMTN DHFR KIF23 MCM2 BARD1 PCNA TGFBR3 MMP16 NDE1 ATF7IP PRIM1 UBE2C RAB23 ASCC2 SEPHS1 RFC4 SLC24A1 MKI67 ANKRD46 MCAM PCDH7 SLBP TOPBP1 ARHGAP19 PAQR4 ITGB3BP BCLAF1 SLC38A2 BRIP1 KCNJ8 SHCBP1 ADA EVI2A KIFC1 BUB1 HMGB2 C1GALT1 NDC1 CDC25B BTG1 FBXO31 TUBGCP3 JADE2 UNG CDC25A E2F5 RGS7 LMNB2 PDIA4 KIAA0586 CIT CASP2 FN3KRP CKS2 CCN2 LBR DNAJB9 PSIP1 RAD54B TMEM47 NR2F1 PKMYT1 HELLS BTN3A2 YEATS4 MC4R WEE1 KIF22 RPS6KA5 LCMT2 E2F8 MCM4 KLF11 TUBB NEK2 POLE2 TRIP13 DCLRE1A KIF14 MELK CCNB2 CCDC15 MCM6 ARHGAP11A SUPT16H PHIP EXO1 GPSM2 CDC42EP4 CCNB1 HOXA9 PSRC1 PEX13 RBM5 CCK SFPQ NR1D1 FBXO11 ICMT MCM10 CDCA4 NEIL3 IGF1R H2AX ABCA5 ETV5 KIF15 CASP6 GCLC JPT1 SAP30 RBBP8 HAT1 RO60 NFE2L2 WDHD1 RAD54L GGA3 OPCML BBX PRC1 GATA2 PLK1 CCNE1 DONSON POLE MBNL2 ECT2 CTPS1 RBL1 MAD2L1 ASF1B CDKN1B MRPS16 RAB27A RUSC1 AURKB CDKN2C SLC43A3 EPOR TUBD1 LPP MLH3 BIRC5 CABYR PRKD1 ATP6V1A TTLL7 OARD1 CSE1L ESPL1 TDP1 TMPO IVNS1ABP EMX2 CENPF LRRC17 TACC3 CKS1B MRE11 AP2B1 RBBP6 TBC1D31 CKAP5 PIMREG ANP32E ATAD2 CDKN2D DNMT3B KIF18A PASK FOSL2 DCLRE1C CLK4 SDC1 MAN1A2 DNAJC13 ADGRE5 ING2 DTL TM4SF1 ABHD10 H1-0 FGFR3 GLI3 TROAP CDK2 H4C3 GIT2 CENPU DTYMK ABHD5 RPA2 MYBL1 NASP AMACR DCLRE1B BUB3 TOP2A XRCC4 GAS2L1 MPHOSPH9 USP1 CCNE2 GOT1 ATN1 DHX9 MCM7 EFHC1 CENPE RRM2 SPAG5 SP1 GCLM SMAD3 RHOBTB3 TPX2 PARP2 RANGAP1 RFC5 FSBP PITPNC1 RSBN1 MTHFD1 RRM1 HMG20B FANCG USP13 CDC25C ADGRG6 SKP2 TFDP1 CKAP2 PEG10 FAF1 MAD1L1 TENM3 MSH6 SRGAP2 RNASEH2A CHAF1B ETV1 HMGB3 RAD1 KIF11 TIMELESS PER2 AHI1 LARP1 SSX2IP SNN KEAP1 STC2 POLQ SLC7A11 PBK CLSPN FANCA CDC6 POLD3 ASPM SPA17 EXOSC9 HMMR TMCC1 CDK4 PTGFR SLC25A36 TTK ABHD3 SDF2L1 LRP8 ASPH RECQL4 HYOU1 STAT1 KIF4A MAP3K6 BLM CCNF KRT7 SUV39H1 CNNM3 H2AZ2 DNAJC3 RAD21 FBXO5 CHAF1A NEDD9 SUCLG2 VANGL1 MSH2 FZR1 TNFRSF10D CDCA3 FOXM1 NUP37 BUB1B EZH2 TREX1 CASP8AP2 GTSE1 XPO1 KPNA2 DEPDC1 KIF2C NSD2 CDK5RAP2 STK17B PLAU PRKD2 SAXO6 GMNN MCM5 APOBEC3B CHEK2 MMP10 RACGAP1 LRRFIP2 PPP1R10 IMPA2 EAF2 PCF11 BRD8 CDC20 BRD4 PLK4 RPL39L UBE2S CALM3 LMNB1 CCNA2 H1-2 OLFML2B MCM3 NFYB RFC2 RFC3 CDC7 TXNRD1 NPAT NUP62 CENPA OIP5 RAD51C IL7R ZWILCH BRCA1 FEN1 E2F1 HIRIP3 PTTG1 RABGAP1 PCLAF CDCA8 HSPB8 FYN BIRC3
Column: NIHMS973253-supplement-4.xlsx-Sheet1-Bar-Joseph
Caption: in the CIN70 list generated by independent methodology in multiple tumor types (Figure 3A; **Table S3**)

Genes (605): GOLGA8A TTK LIX1L TENM3 TPX2 VPS72 DSP MAP2K6 TUBA4A TNPO2 UBE2C MKI67 DNAJB1 DNAJC6 HMMR DZIP3 CKAP5 ADGRG6 CDR2 SPAG5 PASK NCAPD3 ANTXR1 TRAIP UBL3 UACA RRM1 HLA-DRA FAM111B PRIM1 FANCI ZNHIT2 SPIN4 PMS1 SLBP INTS8 GTSE1 SLC25A36 MTPN CRYBA1 HMGB2 MATN2 RRM2 STK17B KMT5A CREBZF RGS3 BIRC2 ANP32B AOC2 CTNNA1 H2AX MAP3K2 CDKN3 SPIN3 ZNF521 KMT5B UBE2T DDIAS NNMT JADE2 ZNFX1 CTR9 NUP160 MGAT2 KIF23 NASP RAD51C SPDL1 B4GALT1 RAB3A RNPS1 USP16 H2AC25 KCNC4 HMGCR SMTN OPN3 HIF1A ABCC5 CDC7 PWP1 DR1 DCTN6 DNAJC3 MCM5 CNIH4 BMP2 TULP4 RFC2 SAXO6 NOS1 CDKL5 RECQL4 H4C8 CDCA2 E2F2 RERE PATJ TGIF1 SPTBN1 MSH2 CAPN7 RPA2 SNUPN MND1 OSBPL6 AFAP1 CCNB2 PTMS SLC38A2 KNSTRN CDC16 GAS2L3 RASGEF1A DUSP4 GCLM NKTR YWHAH DET1 SERPINB3 DHFR MAN1A2 TMCC1 ATAD2 PHTF1 MEPCE TSN ZNF207 FRS2 CCDC90B CCNF ZFX RPL13A YY1 SH3GL2 PSMD11 NUDCD2 VANGL1 SVIP RNF141 POLQ TOP2A RHOBTB3 VPS37C NIPBL VCAM1 SDC1 PRC1 RAD18 RPL27A RNPC3 ARMC1 FXR1 MBOAT1 CENPL HORMAD1 CKS2 FEN1 TMEM138 RNF113A KCTD2 CENPM NSUN3 NUP35 ZC3HC1 GRK6 SLC22A3 POM121 H1-0 LIPH ELP3 CAPS PKMYT1 PTTG1 PSRC1 TIPIN IFIT1 DCUN1D3 HIPK2 CTNND1 C6 VCL ENOSF1 NMB ATF7IP DHFR2 CHAF1A AMD1 PKNOX1 CNTROB CTPS1 JPT1 LARP1 CCND1 AURKB CENPQ NPAT NUF2 AURKA DNAJA1 CCSAP GNB1 CENPF MAD2L1 ZPBP ECT2 NR3C1 TFF3 UNC5CL E2F1 DCP1A LNPEP BCLAF1 RBM8A LARP7 RNF126 MITF ABHD10 CKAP2L CDC27 SHTN1 SSR3 SP1 AP4B1 FOXK2 MTFR1L TLE3 CDCA7 WWC1 LYRM7 CHAF1B ESCO2 PSEN1 H2BC21 MET CFLAR GADD45A BRD8 DIS3 IVNS1ABP PIK3CD DMXL2 SHC1 NDE1 CYB5R2 ABCA5 H4C3 TOMM34 DYNLL1 SLC25A27 KRAS DNAJB6 CDC25B UBE2D3 THRAP3 ITPR1 AGPAT3 EXO1 CDKN1B SLC39A10 CENPA PIF1 DONSON CDKN2D H2AC6 HINT3 MUC1 CDCA3 ASF1B PTAR1 CHEK2 FANCG SMIM14 TROAP NUP98 BAIAP2 NFIA ACD NDC80 PANK2 PLAG1 NUP37 H4C2 MID1 CDC25C SMARCD1 USP1 BRCA1 CCNB1 ABCC2 MASTL E2F5 CEP55 RUNX1 FLAD1 TOP1 NUSAP1 NUDT4 NT5DC1 ESPL1 MAPK13 ZCCHC10 ASXL1 IFIT2 CKAP2 KLF6 KIF2C GOT1 NFE2L2 CDC42EP4 ZMYND19 RDH11 CDKN2AIP HPS4 LRRC17 CKS1B NDUFAF6 MCM2 AHI1 SRD5A1 CDCA7L RAD51 CEP350 SGO2 ANP32E NEIL3 SAP30BP VTA1 PILRB SAPCD2 MED31 ZBTB14 DEPDC7 FRZB EIF2A CASP3 GDF15 BRD7 HMG20B ZRANB2 DHX8 CEMIP OLR1 SACK1D TUBA1A WIPF2 ZNF451 EFHC1 IFNAR1 TMEM132A INTS7 ALKBH1 KIAA0586 ZBED5 PLK2 KIF14 SHCBP1 ADCY6 MNX1 NUP43 MCM6 CD24 CENPU ABCA7 HSPA1L TIMP1 ARGLU1 NRM ASPHD2 UNG CALD1 TUBD1 MCM4 PCNA TRIM45 ILF2 SFPQ SORL1 RAD51AP1 ZNF414 EZH2 VPS25 BARD1 CASP8AP2 TOPBP1 NBPF14 ANLN ZWINT CASP2 FANCD2 SLC44A2 SGCD NFIC BIRC5 GAS1 ASIP CDC25A TTLL7 HOXB4 PRIM2 MELK SV2B NCOA3 PLK1 OARD1 PYM1 PCLAF RHEB CDKN2C BUB3 HERPUD2 TSKU KIF11 PTP4A1 UBE2S RMI1 PPP1R10 ARL6IP1 LMNA RBBP8 ARHGDIB WDR62 NRDC MBD4 COL7A1 GATA2 HSPA8 APEX2 POGLUT2 PTGER3 CLSPN CDCA5 PAK1IP1 OSGIN2 TRIM59 TNS2 KIF22 PBK USP6NL KIFC1 CCNE2 JMJD1C CDC6 ACYP1 GINS2 TAF9 OIT3 STIL FOXM1 NUCKS1 PTPN9 CREBRF CDCA8 MRPL19 ME3 INSR CCNA2 LYAR TYMS CIT LPP FADD PRPSAP1 BUB1 FANCA RAN PHTF2 RAD54L MLLT6 FYN TXNDC9 ZNF217 AKAP13 TBC1D31 ZNF587 FAM110A TYSND1 NEK2 BTNL9 COQ9 POLD3 H2AC17 PCF11 TREX1 LBR CIP2A MRPS18B CTSD QRICH1 CDC42EP1 XPO4 KIFC2 CCDC14 ZNF281 NCOA5 INSM1 LTBP3 SS18 RRP1 RCBTB2 DEPDC1B CDH24 CFD GLI1 TMCO4 ATXN1L ENTPD5 TRA2A CWC15 USP53 EBI3 RANGAP1 DEPDC1 SAP30 AOC3 STAT5B GRPEL1 STAT1 SMARCB1 PLCXD1 TTF2 TUBB AFDN KIF5B CNN2 CDK7 HLA-DOA KPNA2 TNPO1 TUBB2A TAF15 ARHGEF39 FBXL20 ARHGAP11B CEP70 ODF2 REEP1 E2F8 TMEM243 TSC22D1 MNT ZNF593 ADAMTS1 ADGRE5 TTC31 SLC17A2 BBS2 ARHGAP19 GINS3 GABPB2 RIDA DKC1 HCFC1 CXCL14 FZR1 KLF9 GAS6 SMC4 MYCBP2 TCERG1 CDC42 INSIG2 NLRP2 BLM DNAJB4 CCDC107 KPNB1 RHNO1 CENPE HSPB8 TRIM69 ADH4 ZMYM1 PIMREG KATNA1 TSG101 RCAN1 AP3D1 MORF4L2 TRIP13 HMGB3 PPP1R2 GMNN LMNB1 CBX3 OGT HRAS RFC4 GPSM2 FGA ADCK2 MRPS2 BUB1B PNN ESD DTL HELLS NCAPH CCDC88A WSB1 NUFIP2 NDC1 MCM8 HP1BP3
Column: NIHMS973253-supplement-4.xlsx-Sheet1-Whitman
Caption: in the CIN70 list generated by independent methodology in multiple tumor types (Figure 3A; **Table S3**)

Genes (1250): SMARCA2 UBE2D3 BIRC3 CIP2A PIK3C2B GPR155 C19orf25 BMP7 PML DDAH1 POLD3 SEL1L H3C2 CDC25B DHFR MCM2 FGF5 RBM6 RNF152 SURF6 MAN1A1 DDIT3 PTPN13 NINJ1 H2AX SNAPC1 MPV17 HSPA1L MTCP1 HOXC13 RFC1 CHST6 LRIG3 PROX1 RAB8B IFITM1 PLAG1 AP3M2 OLIG1 TACC3 ARHGEF19 KLF9 NRTN ARHGAP25 PROCA1 H1-4 CBFB APC2 BDKRB1 TREX1 STX6 HOXA3 SLCO2A1 CCNF PGBD5 HEY1 BIN1 FGFR2 NEK2 PRICKLE2 ZDHHC23 PLA1A IRF2BP2 TAF1A ASB7 ZNF572 GDAP1 DOCK7 RBMS3 MYO10 SMPD1 SOX2 CDKL2 PARD6G NUDT4 TPPP LBR NOXA1 TLK2 XCL2 ZBTB21 RABL3 CDH24 PANK2 KCNA6 TUBD1 DOCK11 HPS4 IGSF9 TRAF3 TTPA KCNE5 H2BC5 CASP6 GRM8 PREX1 TOP1 NSD3 ADGRB1 BFAR KRTAP4-7 PTPN2 DCBLD2 SLC25A24 KIF21A ITGB8 HELLS ZNF548 CELSR1 PPM1F VMP1 EDA NOX5 NET1 DNAJB6 KCNA1 HMGCR TRIM56 KCNC1 COG5 CYP1A1 USP47 PAQR4 NOTCH4 RSBN1 OXR1 TOP3A ASPH H2AC7 RAB27A TLR3 AP2A2 MAFG ZNF226 MOAP1 PRIM1 PLA2G12A ASH1L FANK1 CTSK CDC6 WDR1 ZNF33A ORM2 CTSZ PSIP1 TULP3 BCL2 NAP1L5 GLRB KCNJ14 ANP32E ZNF135 MCM10 ZNF514 ZNF264 KLKB1 WDR36 SLC25A16 HOXA10 PPP2R5D TBC1D5 MOSPD2 KLF6 TP73 CAPS2 UBQLN2 BPGM ADAMTS1 ANK3 UBE2C SESN3 LIFR NEDD4L PNPT1 APOL6 MAPK11 OTUD1 PTP4A1 GPD2 MAPRE2 KLHL7 NECTIN4 SPAG9 ZRANB3 ZNF22 KMT2D PCDH9 MYB SPATA9 ERCC6L2 ZNF484 CNOT4 TCF3 DUSP10 MLYCD TMEM121B FNBP4 DLGAP1 EVI5 SESTD1 SP1 KIF22 ATF7IP2 TRIB1 SELENOP PLAU PKIA RAB11FIP1 CXXC4 TRIM52 PRC1 MTR PURA DNAJB4 CTNNBIP1 CFLAR DDX17 CCNB1 NOTCH2 MEIS1 AP1G1 CALU DGAT2 PLPP2 COX7B PVALB GTSE1 C1GALT1 HOXB13 ZNF610 CTNND1 RFC2 ATAD2 PLK4 IRX5 ID4 H2AC20 ZNF8 LAG3 GREB1 PTGS2 ARL4A RTN4R LIPH ACYP1 NFYB DCLRE1B TIFA FGF21 SNAP29 MAF EYA3 KCNJ2 BIRC5 KLHL41 CHST7 OTX1 GRPEL2 DGCR8 APPBP2 LMO2 CD200 RIN2 NRF1 AHNAK NANOG RAB26 CSTF2T PHLDA1 RAC2 ITGAX HUS1B MECP2 FZD7 H2AC12 NEK3 TPBG H4C13 SAPCD2 PRDM10 MERTK UBE3A STXBP2 CDKN3 LRP10 CDKN1C AKAP5 ID2 RNF8 TIGD5 LAMC1 FANCL GADD45A COL27A1 ADORA2B SPP2 CLSPN SNRPN FBXO5 SGO1 PTPRE PYGO1 SDCBP CCR7 H4C2 RELCH AMD1 ADGRG6 PHKA1 VANGL1 CHAF1A PPIE AVIL HDAC8 MEIS2 MEF2C MAP1B PNRC2 PLK1 TDP1 DONSON ZIC3 RBM17 CDC20 NAV1 ACSL3 CTRL YPEL2 NLGN4X FN3KRP ATP2A2 TSPYL4 PRRX2 GCLC ZBTB14 HOXA7 USP37 BTBD3 DHX32 RNF41 MAGEE1 CLK4 FNDC5 DLX4 TCF19 TRAF6 PHF2 STAM2 CLTC ZSCAN32 MSH2 NAV3 PKMYT1 PWWP3B CCNK GTF2E2 IRX4 CHKA CIT PLEKHG3 ZMYM1 DISC1 F11R UNC119 PLEKHF1 GUCY1B1 ETS2 CREBL2 SLC2A4RG ZDHHC14 CEP295 ZNF134 DEFB103B MTM1 TTC16 SHLD2 ZNF395 AZI2 PLCL2 CLPX GALM SMPDL3A GUCY1A2 SIX4 CDH10 VIPR1 BBX ARHGEF10 TACC1 FST TOR3A KIF4A SNX10 GABPB2 TRIM59 FAXC MPP1 CROT KIF26A MUCL3 NPFF SF1 MIB1 THBS2 ARHGAP19 RAPGEF6 GATA4 BTN2A1 PPP2R5C BMF LRRC20 CASP8AP2 RRM2 JUNB SPAG1 PARP14 SLC1A1 PCSK4 THOC2 ZC3HAV1 CTNNB1 SLC35E3 CHAF1B UST FZD1 HSPA5 SDC1 EAF2 TPX2 H4C3 SERTAD3 USP53 BRCA2 ANXA3 NUMB PLEKHA1 SLC38A2 H2AC21 CEMIP JAML GAS2L3 DCP2 PRKAA2 ALG10 CLK1 CISH MCM3 HCN3 MRAS PGM3 GPRC5C HSPD1 OIP5 MIEF2 TRIM2 RBM12 CDH18 LZTS1 KIF20A CXADR RORA NUSAP1 EIF5 CALM2 RPIA ASIC1 DCLRE1C RPL28 NEIL2 TGFB3 KIAA0586 PGPEP1 TRIM68 DDX11 KLF2 IGF2R CDC42EP2 RCOR1 WDR3 ARMC7 MCM5 PSAP KIF3C ZNF214 NETO1 MYH3 SYNE1 OPA1 ICA1 BRD3 P4HA2 LCN1 MFAP3 DRAP1 ARHGAP20 CDCA3 BARD1 HOXB9 APOBEC3F SLC25A5 HMGB2 KPNA4 NR1D2 KCTD8 POLG2 CDCA8 RHOBTB1 PCBP2 F2RL2 INCENP DNAJC3 GSE1 WASL RPA3 SPIRE2 SNCG SAMD9 CDC25A PSMD11 SATB1 ANGPT2 UBE2D1 MTMR4 PPM1D AMPH NSFL1C ZBED3 DDHD1 DYRK2 GNE PLAGL1 PKNOX1 PRAF2 RAD21 PRKAA1 KIRREL2 CNNM3 UAP1 MRC2 CHEK1 GABRQ SLC2A4 CENPA RBM15 BTN2A2 DTNA PTGR3 ATF3 RNF103 ESPL1 FGF12 SACS CTNNA1 GLCCI1 ZNF207 CALD1 ANKRD28 THUMPD2 YPEL4 PAFAH1B1 KMT5B HOXA5 EPB41L4B BAIAP2 DEPDC1B CRACD JAK1 FAM20C ASPM NPM1 HSPA6 BAALC GAB1 MAGEL2 ANXA1 DAAM1 ALPK1 RBM14 PCDH8 ANKRD9 ASB14 MTRF1L B3GALT6 NHERF1 RNF4 MTMR6 RPS6KB1 HMGA2 FCN1 PBX1 PTTG1 ADCK2 PRPS2 ADRB2 HSPA4 MANEA BRD4 BTBD7 GPSM2 CYP2U1 AMY2B IDH1 KRTAP19-1 LYN KIF13B DUT USP43 TAF7 REL NFIA PIM3 PBXIP1 TNS2 TAF4 RNF26 RCBTB1 GOLGA4 FAM8A1 COL4A1 KIAA0408 FOSL2 RAB1A GPAM CDKN2C CAMK4 DLGAP4 APOBEC3C DNAJA4 KIF5B ODAD2 MAPKBP1 MAGED2 NRN1 PCLAF PAIP1 APBB3 MYLK2 ARHGEF39 GIT2 TOP2A MKI67 BUB1 SLCO4A1 ARL6IP6 JMY JPT1 SH3BP2 H2AC25 NCOA2 NUP37 WFDC12 PRSS35 CHD7 PTPRR PPARGC1B LZTS3 ADCY1 GALNT10 JPH3 TMEM243 TGFA SRRM2 ANKRA2 HMMR TBL1Y BCLAF3 ADAMTS3 SLC16A7 HSPH1 TMPO PPFIA4 PARP8 SERP1 CEACAM1 MTHFD2 PRPF18 KLF7 PLCXD1 IGSF3 EVI2A DDX10 MATN1 HOXB8 RORC ZNF324 BAMBI SQLE PPP2R5E STAR CLCN2 KIF18A FGF20 BRCA1 GGA1 CLDN9 USP18 SIGLEC6 TENT2 OCA2 ENC1 RERG PIERCE1 SGO2 MCM6 ING5 PLK3 ANLN RGS16 ZNRF2 FANCE SF3B1 COQ7 RAD1 WWOX TROAP HEMK1 CDO1 HSPA1A MYO6 MGAT5 SYTL4 LDLR SHCBP1 HLA-DQB2 PRSS16 MAN1A2 TNFAIP8 BCL11A MED12L AREG C1QTNF2 IL24 MICU3 C6orf62 MAFK BCL11B AP1S2 TCFL5 CSPG4 ADIRF TM4SF1 ZNF644 HMGB3 KIF11 UBE2G1 SHMT1 NECTIN2 OSBPL6 KCNC3 SAXO6 DNAJA1 RASEF SYT9 EHD1 RAD54L ACSL4 LCMT2 CCNE1 TIMM17B FOXD4 TAMALIN TP53RK SENP6 SYNCRIP UBE2N CDC40 E2F8 SLC7A2 NMRK1 OAZ3 GUCA1B WWTR1 PPP1R16B KIF23 MYO1E WEE1 RAD51 SDHAF3 SLC4A7 CCNB2 ZMYND19 IRF1 AP2B1 ARIH2 H4C5 E2F5 ROR2 BAG3 PTK2 SNAP23 TCIM MKNK2 RGS3 RUVBL1 CPM CACNA1C BCL2L11 ANKEF1 CSAD PLSCR4 HOXD9 H1-1 MESP1 SLC25A29 NR4A2 KHDRBS1 BUB1B TTK B2M RAB3IL1 TENT5A ZNF519 DSP PER1 SELENOS HECTD1 E2F7 FZR1 ARMC8 IL4 SLC1A3 IVNS1ABP HNRNPDL ZNF24 MXD4 TRIM36 NCOA3 BCAR3 RAP2C SPIN3 FBXO4 PPP1R3E CKS1B ADAT1 GK BRIP1 EMSY PTPN18 ZNF621 LAMA5 KPNA2 METTL4 RHEB ARRDC3 DNAJB1 BBS4 MASTL PASK NDUFA10 RGS17 COA6 KLF11 CENPU CDC25C CHRNA10 NIF3L1 CCIN TSC1 AFG2B CSTF1 PTEN CDT1 DZIP3 FGF9 RABIF PHLDB2 PHF6 MBNL2 SLC39A8 CXCL8 GOLPH3 INSR RRS1 TIMM23 CCNE2 LTO1 H2BC21 SLC1A5 YTHDF2 KIF2C CAPN14 DMRTA1 ZFYVE1 AMIGO2 PHACTR3 SSBP2 TSLP PTTG1IP TRAF1 AP1S1 SLBP ECT2 ADGRE5 PARP9 SEC14L1 ZNF620 IL7 MEAK7 H2AC14 ZBTB11 RFC4 EFCAB14 RGS12 ZHX2 GSTT2B AHI1 USP45 ENPP5 TLR6 WSB1 PPP1R9B MAT2A FH RFX3 TULP4 DPF3 SYNJ2 ABHD4 BANP CHIC2 MAP3K5 RNPS1 CSNK1D HSPB8 SYNE2 ZNF165 SNX22 RUNX1 MYH11 CENPF CDC27 EIF4E OGA KNSTRN TTYH2 BTN3A3 SP8 JUND BTG3 HOXD8 BRI3BP CABYR ARHGAP11A FIP1L1 LIMK2 SUSD6 PALMD NKX2-2 HSPA8 STK38L LIPE PADI1 FAM3C ZNF580 TRMT10A CYP26B1 YEATS4 CTTNBP2 MSX1 OGT MCM4 WTAP WDHD1 ABCG4 FBXO32 PNMA3 ASB13 CTDSP1 GRIA1 ZNF589 GLS PGAP4 FTCD CASP2 ANKRD26 TNFRSF25 EFNA1 CCN1 PPP2R2A ZNF467 UBQLN1 TES ANTXR2 OR4N4 NCOA7 SPON2 U2AF2 SMAD6 WDR45 CDYL IL17D EFNA3 PSG2 NPAT LIN9 PSMD7 NAPG PTHLH KLF13 SYT15 UGT8 PMAIP1 BRD8 KIN DEPDC1 KCNG3 RPS6KA5 ARPC5L CCNA2 TCIRG1 CARD9 TRIM45 TCEAL7 HHAT CREB5 GNAI1 RRAD MAGEH1 EXOC8 AMOTL1 DNM3 TOMM20 THAP7 MNDA VRK1 ASCC3 CA2 CYP2R1 BRINP1 GHR PITPNB ABTB1 CLDN12 KATNA1 ICMT RACGAP1 PLD1 IER5 PAEP IL23A ZFPM2 ADGRB3 GNPNAT1 STARD8 SMTN EXO1 MRPS23 BCL6 LACTB2 RAB39B GSC SOAT2 COL4A4 RASSF1 TXNRD1 EPHB3 ERN1 FGF13 KLF5 ZNF429 WDR26 UBE2S PDGFRA ARID3B SFRP4 SMPD3 GTPBP2 DUSP6 RALBP1 CPNE8 RAB31 DDX52 IL15 FIGNL1 TRIM43 HECA ITK PRKCE RAB4B CHDH CEBPA BCL7A TAF15 WFS1 ELAVL2 ATP1B1 EMILIN2 STK17B GAMT EPC1 POLR1F E2F2 MAML1 CRIP2 RFXAP MNT ATF5 ADCY6 TNFAIP2 FDFT1 KCTD9 LGALS8 PTPN12 BTRC ACACA HSF2 TJP1 EPB41L5 PSD3 ENPP4 ZNF614 CRLF3 NFIB YWHAZ MLLT10 PCDHB12 HOXA4 GOLPH3L SLC2A12 PDGFA TOB2 RBBP8 TBC1D8 UHRF1 NR3C2 NUP35 CENPE PDE5A UNG PPP1CB IRX3 CDCA2 RHOB NDRG4 DRD2 FZD8 ZNF561 RAB9B RAD23B SLC4A11 BUB3 KLHL18 CBLB OXGR1 PRKD1 SP3 SLC25A27 PLEKHA5 PXK FGFRL1 PELI2 SON SLCO1B3 GOT1 RAB35 FAIM2 ADAMTSL3 PEG3 UBTF ZHX3 LMO7 PITPNC1 PEX13 TAF1B NR0B1 RIMS4 SFPQ SCN5A CKS2 TRIM40 PPP1CC NFKB1 KIFAP3 SPAG5 PSCA KNTC1 ZNF587 H2AC17 CKAP2 MNS1 ZNF267 FRAT2 FBXO22 CHD9 E2F1 SPAG16 GALNT13 PCNA PPP3CC H4C4 TNFAIP1 CARD14 ULK1 USP51 SRD5A2 TP53INP1 NDE1 SESN2 IGF1R CDR2 GMIP LRRFIP1 OSBPL10 UBAP2L SMARCC2 TBL2 PTTG2 DTX3L CPA3 DUSP1 PHKG1 MSH6 PPP3CB MAN2C1 GTF2E1 AADAC HIPK3 MARK1 LMO4 NAV2 ZFTRAF1 ZNF71 ZNF26 LHX6 BCORL1 SRCAP ZNF202 SERPINH1 TLNRD1 CCND3 ZNF480 CCT4 SLC4A4 CLN8 NUP98 THAP8 P2RY2 NUP50 GLI3 PEX6 SHOX2 CDKN1A BBC3 HLCS VPS29 SLC25A21 TCEAL9 DLG1 CDKN2D
Column: NIHMS973253-supplement-4.xlsx-Sheet1-Grant
Caption: in the CIN70 list generated by independent methodology in multiple tumor types (Figure 3A; **Table S3**)

Genes (791): OVGP1 ZNF367 TNFRSF21 LIPH H3C1 ETAA1 SACK1B SERPINE2 WNT7B SGO2 FBXO43 DAW1 TTK ZNF594 AHNAK2 EMP1 FPGT-TNNI3K APBB2 H2AC8 RDH10 ERRFI1 KIRREL1 ANKRA2 MOK IL1B PABIR1 OSGEPL1 PASK GK UHRF1 HMGB2 HDAC5 E2F1 ABCC4 ARID5B STARD13 USP18 STK10 H2BC9 LMBRD2 EGF ZNF383 PKDCC ANKRD50 CEP70 EGR1 GRK5 EPHA2 SERTAD3 ATRX NHSL1 LRRFIP1 TLR4 TAS2R50 KNSTRN ASAP2 DENND2B UBASH3B SVIL AURKB MKNK2 CCN2 H3C12 NUAK1 EVI5 CTBP2 MYOT H2AC4 POLA2 TGIF1 NIPAL1 ATL2 GFPT2 THBS1 MYB HSPA1B BIRC3 FHL1 XRCC2 NXNL2 H2BC21 TTLL1 TRIM13 METTL4 STIL CNTRL MYADM TMEM143 MED13L TRIO KIFC1 TXNIP KCNRG IER3 GPR161 H2AC17 ARHGAP19 ZNF407 MAP2K6 LMNA SEMA6D VAV3 ADM FOSB KIAA0825 ID1 PTTG1 H3C2 HLA-DQA1 BORA ESPL1 KCNJ15 REEP4 RACGAP1 ELP4 DLX3 TROAP UNG CARMIL1 H4C11 NOTCH1 C7orf25 SRR NCOA3 PLGLB2 SLC26A2 ZSCAN30 AGAP1 TOP2A FOSL1 C5orf24 KNL1 SLFN5 COBL SAXO6 BAGE RETREG1 FRMD3 MICAL3 LRIF1 H2BC17 H2AC16 EPGN OSR2 MYH9 CITED2 DUSP16 CACHD1 LRRC39 MED27 SVIP SLC10A5 CCNE1 ZNFX1 RFXAP KCTD7 ACVR1 BTG1 PIGF RYBP H4C15 AKAP13 HSPA1L PRIM1 KLRC4 ID2 ZNF761 NR4A1 TAS2R14 RASSF9 ZNF91 URB1 TLR6 CFB RND3 OTUD7A DCAF4L1 E2F2 NFATC2 SSH2 CHST11 TANC1 ETV5 FAM111B EFCAB12 SH3BP4 CPLANE1 KAT2B NPIPB15 RAET1E GRAMD2A PSRC1 ITGA5 NT5DC3 CYP2S1 MAP2K3 ATF7IP CCNA2 SKA1 ZNF138 ZNF267 CDCA8 HLA-DQA2 GRAMD1B DISP1 RNF122 MAP4K4 CEP19 ITGB8 FOXD4L5 CUZD1 PRKCA RIGI RNF26 H4C9 CGA CENPQ GRAMD2B KIF20B ETV4 FMNL2 H3C10 TCF19 MSI2 VANGL1 KRCC1 PHLDA1 RNF135 ZNF605 SMIM14 EIF4E TUBD1 ARL4A SLC10A7 TPX2 FNDC3B MST1R STAG1 USP37 IRAK1BP1 TTC28 RTKN2 SLC7A11 BUB1B PEX2 ARHGAP18 HAS2 NEDD4L CDC6 OR2B6 SSBP2 KRI1 HEMK2 CCNE2 CDK1 ERV3-1 SLBP PDLIM5 KBTBD2 NRIP1 ADAMTS5 TNFSF10 OLR1 DOCK5 AP3M2 PCSK1 DENND1A IL4R STOX1 H3C8 RRH KIF14 FZR1 TAS2R4 ROR1 TNS3 H2BC12 H3C4 KLRG1 NOCT NOTCH2 SMARCA1 H1-0 TRIML2 PLG GPSM2 FNDC7 CKS2 FBXO11 GAS2L3 H4C14 DBF4B UTP25 PKD2 BBS10 H4C8 CFI ASAP1 IL20RB BIRC6 IL6 DSN1 TLR3 NFIA H2AC18 CDC20 ZNF431 RAD54L2 NDC80 MYO1E ZNF75A MSH6 MAFF ALDH1A3 KLHL23 PSD3 CDKN1B OPHN1 JARID2 CCNB2 BMP2 STARD8 AFAP1 IQGAP3 PAFAH2 GLI3 KLHL15 GNAZ PLCXD1 C1orf198 H4C4 PHF19 PPDPFL PDK4 RGS2 RPTOR IGIP SMAD3 CLMP TCIM ZNF680 ARHGAP11A DUSP14 ZNF260 CHMP1B SORBS1 ARHGAP26 DKK1 CYP24A1 PLCL2 NCF2 H2AC25 BCL6B ANKRD11 ZNF251 FKBP11 GOLGA8B DUSP4 FAM110A HJURP ITGA2 ZNF490 SGO1 ZNF26 SGTB EBLN2 POLD3 ACSM3 SECTM1 SPRY2 KDM5B STX11 AURKA ZBED8 CSNK1G1 ITPRIP DNAJB1 GATA2 ABL2 H4C12 BCL2L11 KDM7A RSBN1 IL7R CIT CDKN3 IFI44 KLHL27 ATP2B4 ABHD4 SLCO4A1 CNTROB FNDC3A TNS2 ARRDC3 BMAL1 ZNF518A RUNX1 ZNF165 GABRA1 MYO10 H1-4 MAGI3 PDIA5 NPC1 DEPDC1B RREB1 NUF2 E2F7 H2AC7 NEK2 SAMD9L H2AC6 OASL RAPGEF6 MOB1B TAS2R10 CA5B RNF144B KCND3 GOLGA8A RIMKLB LEAP2 TAS2R19 BCL3 KDM4C STAMBPL1 CFAP418 CDCA2 CDC14A KIF11 CDC25B KLF6 DUSP5 NDE1 ID3 ARGLU1 ETV6 MCM10 SLC25A27 NCAPD2 ZNF140 NHS KLF4 PLK1 ARHGEF2 PLPP3 UBALD2 CSGALNACT1 TIRAP SNAI2 NIPBL INCENP CLDN1 IL1R1 H2AC12 DNAJB5 NRG4 TIPE1 CSPP1 VEPH1 ACACB DUSP6 CDKN1A ADRB2 LDLRAD3 IFIH1 INPP5A TNPO2 KIF2C RBPMS KBTBD8 H2BC11 MAGI1 TSPAN14 ABCC1 MTCL2 CEMIP ASPM ADGRE2 RUMY4 AEN HMMR PIM2 ARHGAP32 TBC1D3F ZFHX3 RUMY2 CKAP2L EDN1 PDCD1LG2 CENPA CENPE PTBP2 ARL6IP6 H2AC19 ELK3 ATF7IP2 TIFA H2AC21 IRAK2 LURAP1L AMIGO2 PEX11B BICC1 H4C2 CCL2 AKIRIN2 EIF2AK3 ARHGAP28 PTGS2 RFESD CDC25C NUDT7 PPP1R15A PPP1R15B H2BC14 RNPC3 TMEM80 CXCL10 RUMY1 RASGRP3 OSGIN2 FBXO5 RASA3 ADGRE5 DEPDC1 ZNF217 NEDD9 TRIM26 ZGRF1 CUX1 PLSCR4 TNS4 EFCAB7 TBX3 H3C7 EHMT1 SYBU DCLK2 LDLR POU2F1 WDR76 ST3GAL1 DDX10 RAB42 UBR5 DTL CRLF2 CITED4 DBF4 BUB1 EXPH5 TNS1 ST6GALNAC2 PMEPA1 CDCA7 PABIR2 BIRC5 ZNF717 GPRC5A DEPDC4 NFKBIZ TACC3 EHBP1 GINS2 ATOSA GET1 H6PD C20orf203 DIP2B SACK1D KLRK1 SEMA4B ARHGAP11B IFIT1 TRIM45 CCN1 BTG2 BRD8 PDE3A CYP1A1 ENO3 SNAPC1 CCDC68 HSPA1A NEIL3 TANC2 AKAP5 STAT5A GDF15 TP53INP1 GTSE1 WEE1 ZNF432 SMTN ZNF331 KIF18B H2BC15 NAB2 STC2 KLF9 ZMYND8 CSRNP1 DNMBP ARHGAP17 SAMD4A TBC1D22A UBE2S CREBBP CCL20 SLC30A1 KIF23 FHIP1A KMT2E ZNF615 RERE GRB10 GLUL B4GALT4 OAS2 PLIN4 CAVIN1 ANGPTL4 G2E3 PIF1 TBL1X TIPARP CDH5 PCNA MBLAC2 SCAF4 ZC3H6 MED20 ZMYM1 TRAPPC3L THRB ARHGAP10 WSB1 NUPR1 PRR11 PTPRB BBX SAMD9 PLIN3 H2BC5 IL27RA P2RY6 H4C1 RCOR1 MAB21L3 CDK8 A2M KMT2C ROR2 EIF4H IFIT2 BLID USP2 DLGAP5 ENOX1 TMEM156 SRGAP1 EDNRA CCNB1 JUNB TICRR NDRG1 NTN4 THNSL1 RBBP8 ZFAND3 ANKRD1 ALPK2 ZNF841 SLC25A19 PRXL2A VAV2 ZNF248 ZBTB26 UBE2C CAMK1D DSCC1 THAP2 FBXO32 OTUD1 KIF20A PTGER4 THEM6 TRERF1 BAG3 MCM5 SEMA4C H4C5 KLF3 TMEM52B BRINP3 CDH10 H2AC15 H4C3 PTPRR H1-2 UBR7 LMNB1 CSPG4 NAPEPLD STK17B ZNF28 NIBAN2 ATXN7L1 PHF21A FBXL20 NPIPB9 SOCS2 TNFAIP3 PSMA2 IFT46 CHD7 CEP55 C2orf69 SPTLC3 ARL6IP1 HSPA2 PIGZ RFC4 GIMAP2 BCL9 CMIP CYP1B1 PIMREG PPP1R3C DCLRE1A TLE3 TGFB2 LMNTD1 KIAA1671 CDON KIF18A EXT1 H4C16 H1-5 ZNF614 NR4A3 H2AC20 ZNF609 SMOX H2BC13 DIO2 DAPP1 OTUD7B KDM6A ZFP36 ANLN UGCG H2AC11 PSPC1 CKAP2 TMEM164 AHR TBC1D3B ZNF468 CLSPN MIER2 PITPNC1 CENPL TMEM37 CDCA3 CHAC1 DNHD1 SFPQ LARP4B MYBL1 MB21D2 PLPP6 ZNF618 CCNF ORC1 LNPK ZNF254 CDKL5 E2F8 HBEGF MBD5 THAP10 ARHGEF39 FRMD7 ZKSCAN3 NPAS2 ZBTB14 ZNF33B MKI67
Column: NIHMS973253-supplement-4.xlsx-Sheet1-Sadasivam
Caption: in the CIN70 list generated by independent methodology in multiple tumor types (Figure 3A; **Table S3**)

Paper: PMC5997284 (part 1 of 3)
